Paper: PMC10663509
Gene lists read by software from the paper's tables and supplementary files (Rummagene). Names were converted to human gene symbols, whatever the organism studied; row order is not kept.

Column: 41467_2023_43378_MOESM6_ESM.xlsx-Sheet1-Unnamed_1
Caption: A multigene panel that includes PKD1, PKD2, ALG5, ALG9, DNAJB11, GANAB, HNF1B, IFT1**4**  Supplementary Data 4
Genes (87): MAT2A, PDHB, GLYCTK, ACSL1, SLC6A19, GPAM, MCCC2, PIK3C2A, SDHC, ABHD16A, MVD, PKM, SLC5A1, FBP2, PGM2, FABP3, KDSR, ACSL5, AP3D1, HAAO, IDH3A, STT3B, SACM1L, HIBCH, MPDU1, SGPL1, PFKM, BCAT1, DBT, MDH2, SLC7A8, MEP1A, CDIPT, SFTPC, CNDP2, HACD2, CLTC, PREB, SLC16A10, PLOD2, SUCLG1, FAH, SLC8A1, ADH5, SUCLA2, SLC7A7, CSF2RA, FH, CEPT1, CPT1A, ATP6V1H, BCAT2, PFKP, ACSL4, IDH2, IDH3G, GOT2, DPP4, PFKL, HKDC1, GCAT, CDS2, NIT2, LPCAT3, BPNT1, ALDH8A1, SLC16A1, CHPT1, ASPA, LAP3, THEM4, G6PC1, TMLHE, SLC5A2, SEC24A, TECR, DAD1, ACO2, SDF2L1, PLPP3, HACD3, IVD, AMT, DERL1, COMT, CS, IDH1
